Gene lists read by software from the paper's tables and supplementary files (Rummagene). Names were converted to human gene symbols, whatever the organism studied; row order is not kept.

Genes (488): CLDN23, EFCAB6, ARHGEF38, ESYT3, ZP4, TNF, GPR174, ADH7, GAB3, DENND3, GAS2L1, PDE9A, IKZF2, PCSK4, ABO, TNK1, TANK, AMDHD1, DLX4, GP2, SIGLEC1, TOGARAM2, PHF19, ODAD3, BMP2K, SLC8B1, PKN1, FUCA1, TNIP3, LDLRAD1, STK33, STAB1, SWAP70, NXPE4, NKX2-3, SPRYD3, SLC45A3, CD4, CAPSL, CFAP144, PRRG2, TPRG1L, GJB4, TCHP, DNAI3, AVPR2, NMUR2, RIPK3, CIBAR2, BBOF1, NIPAL2, TMEM125, CCNO, IKBKE, UAP1L1, ARMC2, ARHGEF4, GAS2L2, IGF2, OTOP2, SPMIP2, SACK1H, SESN1, CIMIP1, CFAP206, LEKR1, PROSER2, KDM7A, DNAI4, LIF, TEX26, MARCHF10, SLC35G1, SYCP2L, SRMS, USP43, HTR3A, IL17RE, CCDC180, GNA15, CFAP47, KRT19, LKAAEAR1, TCAF2, NOD1, AP1G2, ARMH4, CSGALNACT1, FN1, GALNT3, FUT6, KLF3, PCDH20, PANK1, TGM3, C10orf67, CIB3, IFNAR2, SMPDL3A, CFAP299, CFAP221, NFKBIZ, CCDC13, POLR2L, SYT8, LDHB, ATP6V1F, GANC, HEXD, C22orf15, SYT15, DRC7, MMP11, MLKL, SP6, ERAP1, LMBRD2, DLX3, PPARG, WDR49, GGT1, IGSF3, GRAMD2B, IFNGR2, FCN2, AOX1, GPR37L1, PKD1L2, TRERF1, IL1B, GJB2, HES2, FAS, SLC30A10, EGR1, LENG9, RHCG, SPACA9, RIIAD1, TPX2, CREB3L4, MGST2, SLC14A2, INPP5E, SGMS2, RAD50, DNAAF11, PROM2, STPG2, LEP, TRPM2, ARHGAP25, SYCP2, IL17REL, DDIT3, LYPD2, HTR7, OXCT1, TNFAIP2, TRAPPC3L, TFE3, HSPA1B, WNT16, PSME1, PATJ, C22orf23, IL22RA1, RASGEF1A, GALK2, MYH7, TNFSF10, FAM162B, PTPN18, LEMD1, ABCA12, ANKRD65, ADPRM, DYNLT5, AMY2A, GPR156, LRRC74B, STAT3, RHOBTB1, PIK3AP1, NOS2, GLB1L2, MPZ, OTOG, CROCC2, TGM5, TTC21A, STK38L, ODAD4, DCST1, SUCLG2, SLC18A1, PCK1, PARP4, TMC7, USP42, WNK3, MMS19, TTLL9, B4GALT1, GPRC5C, UPK1A, SLITRK6, PAQR8, CASP10, CIMAP2, CFAP251, SLC7A11, DNAAF6, CCL19, PTGER4, CFAP73, COX15, CCDC148, SACK1F, SH3RF2, CFAP97D2, TNIP2, IFNLR1, SLC25A37, ATG16L2, SLC11A2, MMP10, IGFBP2, SMPD3, NIPAL1, MYORG, SACK1C, ZFYVE28, NFATC2, INSL5, MMP1, STEAP1, ATF3, STRIP2, NFAT5, LRRIQ4, TBATA, GSG1, C6orf118, NUP160, LOC102723475, WEE2, AREG, DNAI1, FAM81B, SH3KBP1, TMEM130, IFITM3, CDKL4, B3GALT5, DSG1, ADA2, MINDY4B, TIRAP, PEX11G, CFAP68, BPI, SLC47A2, SOCS3, GREB1L, CCDC178, FCGR1A, MOCOS, STRC, GTF2IRD2B, SERPINB4, CCDC107, TFAP2C, RAB7B, CST3, EDN2, PKDREJ, TTC12, GJB7, GFUS, IL17C, BICDL2, KCNQ1, CBLB, MR1, GPR37, IRX4, CFAP52, CH25H, PIH1D2, SLC16A12, SOAT2, PRSS27, RITA1, ANKRD53, TRAF1, KCNA3, GNE, TMEM212, PHTF2, SLC26A2, NEK10, TMEM232, TTLL10, CYP27A1, LY86, ANO1, DNAI7, SCNN1G, RSPH1, CLIC3, STMND1, TPMT, SOWAHA, PRXL2C, CRYBG2, MUC13, POU2AF2, BOK, VPS13C, RNF223, UTS2B, NOXO1, BCL2L12, MPZL1, NPL, HELZ, FSIP1, SLC25A48, FUT2, ARHGAP9, LRRC9, GLIPR2, STKLD1, TRPV6, ERICH6B, NOX1, COL6A5, GCM2, SPATS1, ACOX1, CBLN4, MESP1, NAT16, TP73, SERINC2, ADAD2, MAPK15, LRRC56, TRIM69, MUC17, ERICH3, KIF13A, CDS1, FAM167A, CDHR4, LONRF1, H1-4, ANKRD35, SACK1E, SLC41A3, MT1A, RGL1, GNG10, CAPS2, CFAP65, DHX35, EPPK1, KLF15, DYNC2I1, CRACR2A, CBLC, ENKUR, RGS22, CFAP74, SKAP2, DLEC1, ATP6V1G3, HSD17B11, KLHL26, MAP3K14, GMDS, TXNRD1, LPAR3, BDH1, RAB11FIP1, FRMPD2, SPDYC, IRF3, LRFN4, LRRC69, TRIM16, VHL, MGAT4D, ATP13A2, SLC10A2, CIMIP2C, BSND, DYNAP, BCL3, PRSS21, ODAD2, PADI1, MSANTD1, TMC2, BARX2, ABCB5, INHA, TDRD5, FXYD3, MYO15A, CFAP46, ARSD, CSDC2, CCDC78, ACP3, KIF27, CCDC89, GPRC6A, FHIP1A, LHB, PTPRJ, TTLL8, IER3, RNF222, ADGRF5, ATP8B3, CDKN2B, NXPE2, ANKK1, DTX3, ARMH1, CNBD2, PNPLA1, SLC26A4, SLC37A1, MORN1, SLC66A1, YPEL2, ELF5, ATP8A1, TSPAN15, SLPI, TMPRSS11D, ZC3H12A, WDR27, POU2F3, CLEC2B, IL17RA, ASAH1, HLA-DMA, PLAC8, ITPRID2, TNFRSF9, CCDC24, SPAG17, ANKRD66, TPTE, GADD45A, UBE2U, ALOX12B, RGS2, ELOVL3, CYP4F22, CFAP58, GLO1, TLR1, GRAMD1C, KIF16B, CDH26, FOSB, TRPM5, LNX1, WNT10A, RSPH14, MACC1, TTC6, REPS2, SLC25A22, SAMHD1, VSIG8, TMEM213, WNT6, DNAH14, GGT6, FLACC1, NECTIN4, TMPRSS13
Column: 42003_2025_8086_MOESM6_ESM.xlsx-Sheet1-A4GNT

Genes (2350): PEX16, GFPT1, RD3, TLE4, GAL3ST4, NXPH3, CHSY1, NLRP12, EFHB, CPPED1, HYOU1, DNAJA4, TMEM41B, TTC39B, TMEM38B, FAM3B, LIMD2, IFT20, STXBP1, MRPL54, FHIP1A, ATRNL1, TPD52, CABCOCO1, ATP6V1B2, CEMIP2, KIAA0319L, DNHD1, TMEM39A, NECTIN1, IFT52, LRRIQ3, TADA3, COL1A2, GPX8, FDX1, INHBA, ARHGEF5, LRRC15, RAI14, PPP2R5A, CDH1, FLRT3, AS3MT, CYSLTR1, SNRNP25, CCDC83, CC2D1A, ERMP1, TFAP2A, MGAT5, TMEM131, SLC12A4, PDIA3, BBS5, C1GALT1C1, TMEM184C, COX5B, PCDH9, ASAH2, C5orf15, FYRD1, MYO18A, PP2D1, ATP5MF, AGTPBP1, RCAN1, LEPROT, RAB19, RALBP1, MICOS13, PTH, GMPR2, TPBG, VDAC2, SHANK2, PRRT2, ZBTB20, NIT2, CEP20, ZCWPW1, CFAP161, HPCAL1, ABCD1, TP53I3, CLCN3, SLC30A8, FKBP14, TMEM255A, ELMOD1, CEP170B, RSPH9, NDRG4, TRIM45, CCDC68, GTF3A, HPDL, KIAA0232, ARL1, COQ8B, PTPRU, CNIH4, B3GALT2, ACSL1, BLTP1, NPC2, PHLDB3, LAMTOR2, PPIB, EDAR, IPMK, ARHGEF16, SPTAN1, CHST4, CYB561D1, FOXO3, MINAR2, AGBL5, CPEB2, KATNAL1, FBXW10, CPN1, DYNLL2, YWHAZ, PDXDC1, TAGLN2, B3GNT9, CCDC47, SPMIP8, OTOP3, B3GALT4, SGPP1, UFL1, FES, MLX, MAPK1, ANKRD26, DNAH3, PKP2, B3GNT2, SLC35G2, ARHGAP32, TOMM5, BPGM, RIN1, MYO1E, CXCL2, SMAD9, NME5, SURF1, NANOS3, RPAP3, TTC9, SGK3, SYTL2, DCTN2, MIMS2, PRICKLE3, PRR29, MCAT, PTPA, GNPNAT1, CCDC166, PIK3CB, PRIMA1, METTL9, SGPP2, OCA2, CD38, SULT1E1, RRAS2, DNAH12, TMEM45B, DUSP1, B3GNT5, SBF2, SYT2, SPECC1L, ACSL3, CSRP1, SLC37A4, MRPL32, SPR, ERBB2, MYO1D, MAP7, PTPRB, LAMB4, MAST3, RETREG1, GNB3, CFAP119, IMPG1, B9D1, PDGFB, EPS8L1, IRAK2, TEX9, MRPL51, TMEM26, FBP1, ANOS1, LRRC49, MOB3B, NXPE1, GPX7, SLC7A4, ARHGAP45, TRPM7, MRPL20, NFE2L2, DYNLRB2, LY75, GUCY2F, SPMIP10, PLEKHS1, ST6GALNAC2, MBOAT2, PRXL2C, BLOC1S2, FBXO15, CORO1C, UGDH, COBLL1, SCIN, MGAT4A, FAIM, RRM2B, FBXO31, GFOD1, SPAG6, RNF128, TTC9B, MYO5B, MSRA, LMNTD1, NDUFS3, FHL2, ARPC4, ZNRF1, PEX2, COTL1, SPHK1, PCM1, TNFRSF21, MRPL57, HOXA1, LPIN3, SYTL1, JUP, FAM177B, STK4, TTC16, CRISP3, CCDC181, MUC16, ARVCF, PDLIM1, GCH1, KRT222, QPCT, EMX1, TAMALIN, REEP3, DYNC2I2, TWF1, TENM3, CXADR, SYT1, WDR35, CEP126, TGFB1, CCDC126, AVL9, AGBL4, RAPGEF3, HIKESHI, GNG5, ERICH2, HACL2, AGRP, PTPRK, RAB27A, IFFO1, EPHA5, COL6A3, SLC26A11, SAMD12, ABCA3, CISD1, VSTM5, FH, SEC22B, IKBKB, P2RX1, DGKQ, SLC25A20, POLE4, MYO5C, CADM4, FAAH, MCEE, ASB10, ANK1, CLDN1, NCBP2, LAPTM4A, NDUFB10, CCDC81, PLK2, SCFD1, COL3A1, SLC10A3, SHISA2, GPAA1, LIPH, RHPN2, COX6B1, CDC34, HSPA1A, RANBP3L, HOPX, RTN4, COL26A1, CHMP4B, PLEC, TMEM216, PIR, NT5M, CFAP69, HK2, UQCC1, MBNL2, THTPA, FAS, FHOD1, LRRC10, COPB1, ANKAR, GCM1, DRC12, HDAC6, SAXO6, SPATA45, NEDD9, GOLGB1, PTPRN2, PRDM11, RAB39B, TENT5C, FANK1, CDC50B, TIMM8A, BCAM, C4A, POLR3E, CALR, NDUFB2, MYO10, TAF1B, FAM169A, COL6A2, ETFB, IFT81, TAF1C, FBXW9, HIP1R, MAP3K2, PC, TLCD2, CATIP, MYO6, RFFL, ANKDD1B, B4GALT6, LMLN, SECISBP2L, FAM47E, TEX264, AP3S1, LMAN2, MAP10, OXNAD1, ARAP2, WDR19, ITPK1, EPB41L5, KIF1B, BLNK, HGF, GOLT1B, FAM131A, PPARGC1A, SSNA1, CRIPT, LPIN2, SESN3, TTLL5, FAM241A, KIRREL3, GAS6, NTPCR, DTHD1, TMEM145, PIEZO2, AFTPH, EDF1, CLDN34, NRXN3, AP1S1, TRIM44, UBAP1, DZANK1, RIBC2, RSPH6A, SLC44A4, CFAP210, HMCN1, ATP6V1C1, DYDC1, ACER1, BCDIN3D, STING1, SRP68, ITGA2, FGF14, UBE2H, BCKDHA, SH3RF3, AK8, DCUN1D2, FRMD8, REV3L, BAHCC1, SOCS4, DGKA, RAB11FIP2, WNT2, ATP6V0B, CIB1, CEP89, COL18A1, CMKLR2, GALNT10, GOLGA3, RUVBL1, ALAS1, CCDC34, ADAMTS15, COLGALT1, MYCBP, CRYBG1, SLC35B3, PNPLA2, GADD45B, SNX22, RNF149, PNP, ELOC, RFLNB, ATP6V0D1, CFAP157, PTGS2, ENTPD4, CDC42BPA, DDOST, ETHE1, ZC2HC1A, SOCS5, APBB2, TUBA1A, CFAP97, CHMP2B, RNASEK, DOP1A, SLC6A12, DRC4, TENT5A, SMC1B, STXBP2, ANO9, TSPO, KDM5C, CD84, RAP1B, RHOA, FRMD4B, ADAM9, TMEM17, SERPINH1, CAMKV, SH3BGRL2, CCDC77, CD40LG, RAB23, TLN2, SLC22A31, MRPS24, TJP1, TMED10, CYFIP1, GPR18, CAPN5, COL6A1, DNAH8, MYADM, LIMA1, KIT, TMOD3, ATP11B, ZPLD1, SLIT2, UQCRQ, CIDEC, UBE2J1, DNAAF2, ARF6, PRSS1, ACTB, LRRC23, ACYP1, CCDC170, FLVCR2, VPS13D, MGAT4C, AARSD1, TIE1, MID1IP1, ATP2C2, RNFT1, TBCEL, ITSN2, MORN2, ETS1, KATNB1, SPATA6L, CISD2, KRT76, USP33, SEC31B, SH3BP4, ATF6, MDH1, MAP3K15, SYNGR2, MSX2, SMAD3, PCBD2, APEX1, AXDND1, NFKBIA, UBC, SPAG8, TADA1, ADRB2, PPP1R3C, SDCBP, IQCK, KASH5, DNAL4, DCDC2, HYAL4, SPTLC3, JUNB, DMRT2, NDRG2, DPCD, MEMO1, MKRN1, ACTR2, SEC23A, TNXB, CHST10, CCL21, TTPAL, SLC25A32, TTLL13, RBM11, OVOL2, KRIT1, TP63, EDIL3, EMP2, LRBA, ZBTB43, MYL12B, IST1, LRRC72, PABPC1, ACAA2, PDCL3, JMJD1C, TNIK, LRRC27, GCLC, POF1B, TAS2R46, FADS2, DEPDC7, KCTD9, RNF121, USP32, MYD88, CLBA1, FBXO43, ROPN1L, PRR15L, PPP3CA, SDS, STARD3, GMPPB, DHRS7, ANKMY1, PLA2G4A, ECHDC1, KREMEN1, PIBF1, DNAJB1, CRACR2B, NDUFA8, FOXB1, TTC23L, RASL11B, FCGBP, SCAF4, PM20D1, AIFM2, FLNA, BTN2A1, ARL13B, TBC1D16, TM4SF18, DHCR7, XPO5, NEURL1, FKBP7, COL6A6, SGSM3, NSF, SLC22A23, KCNQ4, EXTL2, RETSAT, FREM2, UBE2W, PPP1R13L, CEP290, SCNN1A, ATP6V1G1, PNKD, CNDP1, SYAP1, SPTLC2, RABGGTA, ATM, TMEM167A, COPE, LRRN4, LRRC46, BCAP29, ARFGEF2, VPS37A, UNC45A, NDFIP2, HHIP, WDR44, PRKCQ, SH3YL1, MORN3, CYTH1, POC5, IFNAR1, NIBAN2, LRCH3, NDUFS2, NOMO1, S100A11, IL10RB, KCNIP1, SPEF1, EYA2, MRPS10, MDH1B, PRSS8, GATA2, CALM1, ZBBX, SYNRG, ZNF703, WWC1, MAL2, APIP, SPAG16, DNAAF4, ABCB7, ODAD3, ATP5PD, NQO1, INPP5F, RAB35, ATP5MK, FAM228B, HSP90B1, SATB2, MED27, LRRC45, STAMBPL1, NDUFAB1, FAM227A, STX3, ENDOU, TEKTL1, CEP164, AKAP9, KTN1, GLIS2, EFHC2, CCM2, NAB1, DMXL1, SPATA18, CFAP57, GORASP1, PACRG, CC2D2A, IDH3B, DRC2, GOT1, TBC1D9, BBS1, MVP, ZDHHC12, ERO1A, HSH2D, FAM162A, DLL4, DTD2, SEPTIN5, ARRDC4, STOX2, UAP1, MGST1, SCN3B, SH3RF1, HSD17B12, UGT8, IL17RC, DHFR, CCDC175, EPB41L1, DNAH10, ARF4, ABCG2, RHOF, KIAA1549L, OCIAD1, CLUH, ECM2, SACK1B, CYSTM1, BBOF1, ENOSF1, CAPN9, TSPAN6, KCNE5, CPAP, UQCRFS1, KIF1C, SRI, SMIM15, IVNS1ABP, ADGB, ZNG1B, CALHM2, KALRN, IFT88, GK, CFAP47, AK7, NEK1, MAP4K5, MFAP3L, HID1, LCTL, DBNL, ATP6V1E1, NXN, EML6, GAN, PDIA6, TTC29, ENDOD1, ABTB3, CD151, ARMC9, SLCO1C1, NFASC, RAB1A, UGCG, NDUFAF1, FUZ, ARID3A, PFKM, NDUFA12, PIGW, ARHGEF28, PGAP4, MAP4K1, NDUFA5, APOE, CISH, GTPBP6, MRTFB, TMC5, ARHGAP1, GNG4, ADGRF5, GDI2, ATP1B4, GGPS1, TMEM123, RBM47, LMAN1, NAXE, TMEM74, DCBLD1, TPD52L1, TES, GNG7, PITPNM2, SQSTM1, ASCC3, MYZAP, MALL, SERINC3, SLC2A12, ATP6AP1, MYO19, TAFA2, ENDOG, NWD1, KIF26B, PIP4K2C, LRRC59, CPNE1, CFAP100, NAGA, CEP43, MAP2K1, IGFBP5, RAB28, TMEM140, ARL10, ATP5MG, CCDC61, IFT140, EHF, CHMP2A, TMBIM6, RNF152, AKAP14, SPTLC1, SCN2A, LRRK1, ADAMTS1, TWF2, CD69, TOLLIP, TBCB, CFAP43, TLR5, DAPK2, RNF225, FRK, XPO6, NRG1, SIRT3, RAD52, LRRC43, UQCRC2, SYNE1, GATA3, SMAP1, MAGT1, PDPK1, SSTR5, PPP2R5C, VCL, DCTN4, WNT3A, RSAD1, SYNE2, MANF, TMC6, SFXN1, NBEAL1, SUCLG1, HMGCS1, KIF13B, R3HDM4, NDUFS5, VDAC3, SMPX, LUM, SDF2, RYR3, CLIC1, CLDN4, AGBL2, EFCAB7, NIM1K, GRB7, ATP11C, PXDC1, VWA5A, WIPF3, VAMP3, XRRA1, STK26, CCL28, HADHA, RBM38, VSIG10L, MRPS33, RALA, GALC, TLL2, TMEM161B, LRRC74A, SLC44A2, USP34, PPP3R1, MYO9B, SLC23A2, ATP6V1C2, LPAR2, CERS2, MAPK12, EPB41L4A, SCAMP1, SAPCD2, SLC43A2, ECM1, EVPL, ERLEC1, TECR, PDCD10, MAP3K19, B4GALNT1, LAMP1, TESC, CRP, TRARG1, COL14A1, CTDSP2, PRXL2A, DEGS1, ARL3, VWA3B, EFHD1, COL1A1, RUSC2, CGN, TBC1D32, SLC25A46, SVIP, ATP8A2, GRHPR, ITGB4, TRAF3IP3, ATP5MC3, SYDE2, ATP6V1H, RAB36, RGS14, TYRO3, TACC3, TXNDC9, CLRN2, DDT, AP2A2, DRC5, CCNG1, RNF11, ASAP2, NIPAL4, CYLD, POLQ, ATP13A1, WDR72, ITGB3, VAMP8, TFCP2, PIP5K1B, CLDN6, ATF4, UNC119B, SMIM22, PKHD1L1, HRH2, ZMYND12, CFAP70, TMEM43, SQOR, BMP7, IFT57, PPP2CA, ATP5F1D, TMPRSS2, LSP1, TIMM9, TM4SF1, BMP5, VWA3A, SLC35A3, TRAF3IP2, TMIGD1, CYTH2, VMO1, MDK, SEPTIN7, MAN1A1, MARCHF10, DCST2, PDE7B, PHLPP2, SLC27A6, SMCO4, CCDC125, TRIM39, CCDC17, ZNF232, MPC2, COPB2, SPMAP2, IFT22, B9D2, KIF2A, RGL2, PGA5, PLSCR2, RINT1, GMPPA, IL4R, FAT2, RAD9A, PCYT1A, DNAAF10, POFUT3, SLC39A7, SLC35D2, RBL2, FBXL20, CDC42SE1, SEC61A1, PIGO, DOP1B, COMT, LMAN2L, LITAF, C2CD2, ADORA2A, BIN3, CEP78, LGALSL, HIGD1A, ESRP1, CCDC171, PTPN21, YDJC, FOCAD, SEC31A, ODF2L, SDHB, CHURC1, SAMD11, CERT1, ADGRG4, RTP2, PLAAT1, DMBT1, WDR7, ACSBG2, HOXC5, XKR9, CFAP54, TMEM154, ELMO3, TTC13, NGB, SNX31, KCTD15, KRT12, KIF3A, ANKRD9, ARG2, IFT56, AHI1, IQUB, RNF25, SLC10A7, SLC25A24, PLCH2, CPAMD8, CCNI, NUP50, ATP5MJ, PLCB4, ENC1, AIDA, ERRFI1, SPMIP7, PDE4DIP, TMTC4, STX19, CA2, TLK1, COQ4, STAG3, CAVIN2, MPC1, CRYBA2, TRPV4, YPEL1, PPP1R9A, JPH3, RUFY4, CAPN13, PLCL2, MBTPS2, ATP6AP2, ANXA2, PCNX4, COG7, RSPH3, METTL21C, PRKCB, B4GALNT3, WDR5B, FBN1, ARHGAP39, RPN2, ALG5, TIMM10, CETN3, CCDC42, MYCBPAP, HACD3, NT5C2, EIF2AK4, HTATIP2, FUCA1, MKKS, TLCD3A, MARCKSL1, BMAL1, BOD1, BBS2, ANXA11, DNAI2, NPNT, PLXNA2, TTC5, IFT46, HSD17B10, PAQR5, SMTN, CACNA2D3, SLC12A6, CHMP1A, LAMA5, RBBP8NL, LPCAT4, VCAN, ASB9, MAP3K1, PFN4, COX17, RMDN2, C3, STX12, TEKT4, KIF3B, ITFG1, TUBE1, LLGL2, SDSL, FBXL13, YIPF5, PACRGL, SPATA6, PPP4R1, DOCK5, CLCN1, DNAAF11, CEBPG, MARS2, PITPNB, DRC1, GORASP2, OTOGL, GBF1, ST6GAL2, CFAP45, VIT, RAB5A, HOMER2, PRRC1, KREMEN2, SFT2D1, ZZEF1, NAALAD2, DZIP1L, MTUS1, TNFRSF1A, ACTR3, ALDH1L2, ODAD2, ITPKB, TM9SF3, AHNAK, AMIGO2, USO1, TMEM115, SLC25A30, TTC36, EFCAB11, CCDC169, FAM107B, GNA14, KCNK5, EHD4, PGLYRP4, NRAS, MON1B, CCDC27, NBEAL2, PTK2B, CCDC33, DNAH6, ZAN, MIGA2, HSP90AA1, TM9SF2, NAALADL2, ATP5IF1, CFAP251, CLXN, EPAS1, TFB2M, IFT70A, TRAPPC6B, MEI1, DOCK1, RAP2B, RAB11A, WDR93, PTPRH, PHACTR4, SAMD15, FREM1, LARP6, RTN4IP1, NME7, DSE, RSPH14, SMS, HMX3, ENTREP2, DSP, GLUL, BAMBI, PIGR, APPL2, FAHD1, CXCL12, BORCS5, CMC1, CIDEA, TGFBI, LRRC61, ASPH, TNFAIP8, DPP8, ELAPOR2, CALHM4, PRKD1, NLRX1, SMKR1, COL4A6, FBXL7, HOXC9, GPD1, SPMIP11, LAD1, ARHGAP6, PAK2, ESYT1, CNNM3, BCR, CNDP2, KCNH3, NBR1, PLEKHA1, DNASE1L3, IRF6, SPARC, CAB39L, IKBIP, EFNB1, ACOT13, PARP3, COL4A5, GTPBP1, LRRC1, MAPK1IP1L, ARL2BP, MAK, LIG4, FAM221A, STRN, PFKP, CHKA, DNAH11, MAP9, NDUFA11, PLXNB2, CAPN8, OGDH, PDHA1, ERBB3, CTNND1, COL11A1, IDH3A, MKNK1, KDELR3, FKBP9, TBC1D10B, ABCC5, CYP2D6, DAPL1, VTCN1, NDST1, SH2D4A, MTHFD2L, MRPL30, MCM10, ATP13A4, GOLPH3L, RASAL2, AGBL3, MYH10, NDUFB4, LARGE2, LPCAT3, NR1I2, BAIAP2, SACK1A, NR1D2, CFAP44, OLFM4, PPP1R36, EDNRB, SCARB1, ASAP3, LGI1, TSPAN13, TPRG1, AGRN, MEIG1, MORN5, SEMA3D, GNG13, NT5DC2, SPSB3, SLC2A10, HMX2, KIF6, AADACL4, ECI1, NEDD4L, DRC9, EP400, ABI1, TLDC2, IMMT, CARD9, ACY3, TMEM51, KATNAL2, MAP3K9, HYDIN, SDF4, FAM234B, LRRC71, SLC22A5, KIAA1671, CFAP144, PMM2, MAL, SSBP2, MINDY4, CIMAP1A, MOK, BRD3, CCNA1, TMEM258, IFT38, TMCC3, RFLNA, MTUS2, MCUB, TRPV5, GGH, DLL3, TRPA1, TMED1, IRAK1, ELF1, PARVB, CDCP1, COX7A2L, MUC5B, RIN2, NGF, SSR3, DNMBP, CMBL, TTC22, TPRN, GRK6, TJP3, GLUD1, TTC7A, AK9, CCDC87, GDF2, TACR1, LRTOMT, FAM89A, PDE3A, NUPR1, HOXD8, CAPN2, EHBP1L1, CYC1, ARHGAP40, SLC7A2, CFAP184, SGK2, SV2A, MARVELD2, GABRA6, KSR1, CIMAP1D, TMEM127, PRR15, BHLHE41, NT5C1A, HPGD, PLBD2, EIF1, CEP55, MCF2L, EMX2, MAGI3, SIMC1, ARMC3, IDH2, PPP1R42, EGFL6, ESRRG, SP7, HACL1, TMEM218, YWHAE, TBL2, TMEM18, IQCE, DNAAF1, GDPD2, CDR2, WDR88, CALCRL, EZR, CLDN7, ARG1, NCKAP1, WASL, PYCR2, DNAJB13, CIMIP2B, AFDN, ZMYND10, PLEKHB2, GPX1, FGL1, PSCA, DYNC2I1, IL17D, RAB9B, DPY30, ATP10B, NCOA1, TMEM63C, SLIRP, MAP1LC3A, ACSL4, SLC25A29, PRKCI, IFT122, UBR3, GRIN1, HIGD1C, TM6SF2, RIPPLY3, TBC1D14, TMEM255B, PDCD6, SCRN2, ESRRA, MAGI2, SLC3A2, ASPRV1, ATRN, ISYNA1, BAHD1, ABCC1, SUGT1, KIFAP3, AGPAT4, APOC1, TMBIM1, NDUFV3, ADAT1, GLT8D2, HDDC3, NAGLU, FN3K, EVI5, KCNRG, ARAP1, MAN1B1, SOD2, SLC25A5, DNAAF19, ULK4, HUNK, ZNF438, CUZD1, TEKT2, ACACB, SH3TC2, AFG2A, ANKRD45, POLK, ATP1B1, F2RL2, CPTP, ACADL, ZDHHC1, CHAC1, EPS8L2, GALE, NT5C3A, CHMP1B, ZNF414, LRRFIP1, DNAH5, SACK1G, PTAFR, DHRS13, KMT2C, FOS, LRRC36, IDH1, SPINT1, GPR160, SOX21, ACOT2, SULF2, CNOT10, USP20, METTL24, GRAMD4, GPHA2, UFSP2, ENTPD6, HECTD3, LRAT, ATP5PF, PDLIM7, NUS1, GLRX, ANXA7, FXYD2, FGF7, COPA, PICK1, PPP4R4, NDUFB3, CROT, TRPV1, SLC9A7, FURIN, PTPRN, CLDN8, SFT2D2, ANKRD50, ANKRD60, UCMA, SNAI3, ATOSA, SLC38A2, GABRD, GCNT4, P2RY11, CIAO2A, NIPAL3, TACSTD2, DHCR24, INPP5A, COL5A2, GRPEL1, PREPL, HIVEP2, OR51E1, PIGQ, PTBP3, KRT18, LRWD1, TIMCC, SPEF2, PGK1, PHLDA2, CD163L1, PAPSS2, RHOBTB2, QKI, MFSD6L, TM9SF1, ISOC2, UXS1, F8A1, ZCCHC14, BBS9, GOLGA2, STIM1, RAPH1, DRC7, CASP3, GBX2, LBR, MIA3, TJP2, BRK1, ALCAM, IGF2BP3, SLC13A5, PXDN, BCL6, APLP2, SLC33A1, MST1R, VPS29, DAB2IP, SLC25A3, CALU, ARCN1, SMC6, ITGA3, FAM227B, ZSWIM7, TIMM22, MTFP1, C2CD3, PITPNC1, PISD, WDR1, RUVBL2, RAB14, ACTN4, AGFG1, PPARGC1B, DNALI1, PRAM1, RABEPK, MCRIP2, STAP2, TMEM238, PERP, TRAM2, SELENOS, PKN2, DIPK1C, ITK, GOLM1, TOB1, ZCCHC4, ITGA5, POSTN, CD164, DSG2, CYP4B1, SEC61B, MTLN, AOPEP, CHCHD7, ERICH6, SELENBP1, PTGER3, MSMB, ITLN1, BAIAP2L1, DHPS, TEKT1, HIC2, KCNMB3, UPK3B, PRKG1, GJB3, SLC35B1, VAPA, RPS6KA5, MYO9A, NEK5, URAD, MISP3, INSRR, DYNLRB1, ANKRD22, LRRC18, SPATA4, PANK3, HBP1, BSG, ELAPOR1, NLRC4, PSPH, CASD1, SLC6A6, ABCC3, DNAH9, SMPD1, BCKDHB, NUDT6, BAG4, CCDC39, LAMA4, PLS3, P4HB, MNX1, KCTD14, BLVRB, PTGER2, CCDC157, KIZ, TFG, IFT25, PCK2, PI4K2A, CDC42EP3, SH3BGRL3, ZNF750, LARP4, OVOL1, LCA5, RASSF3, IRAK1BP1, LBH, NADK, DUSP22, ABCB9, PARM1, SEMA3F, TTC24, TGFA, DYM, SZT2, TMEM114, SCEL, CYB5A, PGM3, KIF21A, DNAJC3, PLXDC2, SOX7, LNPK, GRHL1, ACSF2, DNAJC18, SYNE3, CNFN, NDUFA7, STPG1, SPATA1, TTC39C, TPPP3, NCOA2, SMARCA2, APMAP, HOXA7, P4HA2, TNK2, CCDC15, CRTAP, LAMB1, DNAH1, TM2D2, CDC42EP2, CROCC, BBOX1, MYOF, CAVIN1, ATP6V0D2, LAMC1, PPM1F, CFAP91, TRPM4, ODAD4, MFSD6, VMA21, LY6G6C, TOR4A, CYRIB, ATP6V1A, MRPS11, CLTA, FTH1, ATP2A3, MIEN1, PLEKHG3, FBN2, NPHP1, CTBS, UBXN11, EFCAB10, DCDC2B, DYNC1H1, UQCR10, ADK, PTK6, ATP8B1, LGALS3, PHB1, CCDC30, SDHD, COX7B, F13B, SGK1, SIGMAR1, CCR5, INF2, HEATR4, LRRIQ1, GSTP1, TBC1D23, ANKRD42, RANBP9, DNAJC19, MOB2, DNAAF3, PHLDB1, DAAM1, BCAR1, MAPK13, TMED2, SLC25A16, CLDN18, PLCB3, PTGR1, AKAP13, TMED5, CANX, GALNT4, HOXB4, ZDHHC6, SH3GLB2, CSTB, MOCS2, LUZP1, MKS1, LMCD1, TSPAN1, KAZN, CAPN7, PTPRF, LAMTOR1, HDLBP, ZNF474, SLC16A3, FLNB, PIH1D1, ADIRF, ANKS1B, ADAMTS17, RILPL2, OAT, STH, STAMBP, AFAP1, DAW1, MSR1, NUBP2, VEGFD, GJC1, TCTN2, LIN28A, EZH1, TEKT3, MSRB2, STK24, EFHC1, ABCB6, TMBIM4, MTMR12, BMP3, CIMIP4, ZNF395, ARL6, NDUFS8, RTN3, CELSR1, CEP83, PPIL6, LSR, MSLN, TCTN3, SORT1, CCDC160, CDC42EP1, HTT, HEBP1, LDB2, ZBTB22, PLEKHM1, HAL, FAM174B, CTNNA1, MAP3K10, MUC15, ADPRS, LRRC31, NDUFA10, IL20RA, ODF2, NDUFV1, SIAE, CAT, CANT1, NDUFA1, ADAD1, AP1B1, CEP68, MGLL, TBX3, GCHFR, TBC1D30, COX6A1, NME9, FAM161A, SCAMP2, ALDH1A1, YIF1B, CRYBG3, HHIPL1, TRIM32, PGAP6, SACM1L, EDEM1, DLGAP4, CARMIL1, TEX36, SLC25A34, AGR3, GPR65, STMN1, DOCK8, MPP7, TREM2, GIPC1, DYNC2H1, CHMP4C, HOXA9, MMP3, AK5, OSTC, SRPRA, UPK3A, OSCP1, DAD1, MAML3, CEP162, SEC23B, FNDC3B, SLC39A10, HADHB, GPD1L, ENO4, PFKFB1, CA12, BBIP1, STT3A, SEC61G, SNX27, HEXD, MOCS1, ZNF185, MROH1, GLRX5, GLRA1, CFAP61, CPT1B, FOXJ1, KIF9, ZNF827, DNAI4, RBMS2, RER1, SHOX2, P3H2, ACER3, SLC12A2, TTC1, EPB42, IFT74, TLR8, TMEM263, PRKCZ, TGOLN2, AIRE, EML3, LMX1B, C3orf52, CCDC92, LRGUK, DIP2B, H2AC17, ZFP36, HK1, PDCD6IP, REEP5, SLC25A4, TMSB4X, PCYT2, HERPUD1, PMFBP1, LRRC63, KIAA1217, SLCO2A1, TBCA, PNMA2, FAM161B, DRC8, PCDH7, ATP5F1B, NCCRP1, AUTS2, CYB561, ANXA3, MARVELD1, PAWR, CHMP5, ADAMTS5, EPGN, YWHAQ, GAD1, SAT1, CYB5D1, ITPR3, DYNC1I1, SEC24D, GNS, RREB1, SLC4A9, ARRDC3, FSTL5, STAT1, COQ10B, WDR38, IFT43, ID4, ATP9A, NDFIP1, CPM, PLPP3, CAPZA1, SLC6A15, KCNJ15, CAMK2D, FAR1, PAXX, MAP7D2, HAGH, ATP6V0E1, RSU1, FAM184A, CFL1, PHYHD1, PAFAH1B3, GNAZ, ZNF362, KIAA0513, STK39, LYN, STAM2, OPTN, SLC24A5, SLC4A1, CIMAP3, PPARD, CFAP126, MRPL43, CCDC57, FRRS1, ATP2B4, LIMD1, NEIL2, MRTFA, RELCH, AP3B1, ARL11, ARPC1B, SAXO2, STK31, SLC7A7, CCDC63, TMEM205, TMEM131L, P3H1, DYNLT1, HYCC1, UBA5, DNAAF5, MGST3, CCKAR, TRRAP, SURF4, TMEM72, SPG11, PKM, EFCAB12, SOSTDC1, GDPD5, EPN3, CFAP99, SPNS1, GOLIM4, SPTSSB, FSTL3, SNTB2, SEC14L2, GAREM1, LRRC57, BTG3, TMEM138, POU4F3, CLTC, CASKIN2, YIPF1, COL7A1, KCNS2, TOM1, SLC41A2, USP2, ARF1, TSTD1, ACAT1, KCNK6, KANK1, STK10, TMPRSS4, NDUFA6, CA5B, SMAD6, PTPN12, DIAPH1, RELT, GRHL2, CMPK1, INPP1, STARD10, RIN3, ALDH1L1, ISL2, NEK11, COG4, P2RY1, KRT8, RNF32, REC8, DISP1, MUC4, AKNA, EVC2, ELF3, COPG1, DHX32, STYK1, RNPEP, FREM3, NCMAP, SEMA3B, TEX47, AKNAD1, ANAPC4, MYB, ARHGEF26, RAB3D, FGFR2, DRC11, OSGIN2, GOLGA4, TMEM248, CFAP36, TANC1, DAP, APOL3, MT-CO1, TMEM164, PARD3B, DBT, PLEKHA8, GRHL3, SVIL, UQCRH, NR6A1, COX5A, COL28A1, TTC39A, KIAA2012, ATP6V0A4, UPK2, TFPI2, ITCH, SEMA6A, COX7C, F10, FLII, FPR2, EXOC3L2, PTPN1, CPEB4, SAXO4, RASAL1, CSTA, TRIM37, CTTN, SCUBE1, PARP14, CCDC112, ACTG1, CIAPIN1, TMEM63A, CEP19, TMEM268, COX7A2, FAAH2, SCLT1, MNS1, TTC38, RASEF, SERP1, VASN, ITPRID1, TFCP2L1, LRRC75B, RCN1, SLC13A1, DIP2C, GCC2, CCDC146, KLHDC9, ASCC2, LSS, CLINT1, SOD3, CAMK2G, COPZ1, AFF1, DRC3, RHBDL2, CFAP65, LZTFL1, KIAA0319, SNAP29, ZBTB18, TMX2, CASP6, DYSF, SLC35B4, NOXRED1, CLHC1, KLF5, ATP12A, ADAMTSL4, RAB2A, CFAP53, SPTSSA, SLC41A1, NF2, STOM, ATP6V0A1, ID2, CEP41, FBXO36, BCAR3, ITGB1, DNAH7, SPTBN2, ATF5, FOXO1, GLT1D1, RPS27, PLSCR1, LOXL3, RABGAP1L, AMD1, MCOLN2, HS6ST1, DENND2D, RASSF6, SEC13, BTC, FNDC7, MRPL46, AQP3, IFT54, CPT1A, NHSL2, GABARAPL2, LRRD1, GOPC, STON2, DNAJB14, DYNLT2B, SYNJ2, MACROH2A1, UQCRB, SPA17, SMDT1, TNS3, PPP2R3C, KRT5, LRP2BP, FABP7, RNF19B, FRAS1, CLPTM1, SCN5A
Column: 42003_2025_8086_MOESM10_ESM.xlsx-control-VGLL1

Genes (333): PAK4, CNOT6L, SCN8A, RPS18, MS4A15, LYAR, BIK, DENND1A, PPARGC1A, IFNGR1, LARP7, UCHL3, DBX2, BCL6, RTBDN, ZNF273, LCP2, UBTF, CLDN8, ZDHHC14, CYBA, UNG, RBM45, RBM19, USP18, CLDN6, RBAK, IL15RA, NFIL3, RMI2, DUSP2, PGF, PDE4C, STARD13, CYP8B1, CLDN9, RNASEH2B, BEX4, SMIM19, ZNF281, CEP170B, EPAS1, MMP14, RASGRP4, ACER3, FOSB, POLR2B, HTR1B, PDE4B, PNP, FBXW12, LONRF2, PRDX2, PRF1, CRYBG3, ABCA12, RGL1, PROK2, ZNF724, CSNK2A1, ZNF652, NAV2, BATF3, KLF9, LTBR, POT1, SIK1, DCLRE1C, LMO4, RBL1, LASP1, ARG2, NFKBIA, ABCC5, ZNF564, ELF3, HSF2BP, EPHA7, RPS23, ARID1A, CACNA1B, CHST15, SKAP2, ELL, KLF15, UBQLN4, ZMYND8, PTGFR, HIF3A, SEMA6D, GLTP, RPL26, JMJD1C, CHD3, PCSK1, CD22, SLFN13, SVEP1, MCAM, ZNF175, OSBPL6, GADD45A, ZNF107, GDPD1, SOCS3, CLDN17, EPHA2, PPP2R5D, EIF1AX, NPB, PPHLN1, AADACL3, GXYLT2, MAP3K2, SERPINB8, PHLDB3, FGD5, KCNK5, BCL2L11, TUBB2A, CALR, IL17C, MYO3A, RAB3IP, LEP, ZNF611, HERPUD2, NUDT18, XDH, E2F4, FRS3, SRRM1, KCNB1, DDIT3, GRK4, HECW1, CEND1, TOE1, TMEM161B, JUN, LRRC59, LDLRAD3, ARHGAP17, MPDU1, STX10, REV3L, AHNAK, CYP2R1, LUC7L2, MIDN, FYTTD1, GRAMD1A, GRM7, IL1B, TUBA3C, CDC42, MKNK2, GSE1, EGR2, COL19A1, GNAI1, WIF1, RGS4, MSMP, COMMD10, MECOM, SEZ6, CA4, SERPINC1, WDFY4, MMS22L, COX17, SLC38A4, PTPRD, PPP1R3B, SLC14A2, OGFR, ZNF780A, KLHL12, DYTN, CASP3, FRYL, PPP1CC, SLC26A4, FAM219A, NDUFC2, MDGA2, TNFRSF14, EEA1, DAAM1, SIM2, C4B, ADO, WDR19, CREB5, SPRY1, MAN2B1, ZNF101, CLDN3, C7, EPHB3, LTA, PLEK2, TGIF1, ORC4, SIL1, GEMIN6, PPP2R1A, ITSN1, SNTG1, YEATS2, IFNAR2, GPR31, TNFRSF19, ITGB6, RASA1, ADAM28, USP15, CRIPT, SEMA6C, ABCA3, IGSF9, YTHDF2, IL22RA2, CHST9, ZNRF2, MYO1G, CBX7, BANP, CBX3, CEACAM1, MPDZ, KPNB1, MCM5, TMED10, RIPPLY3, PARG, HMOX1, PPM1E, HCN1, IRF2BPL, ITGA6, KLF14, ZNF14, PRSS23, ZFP36L1, CYP2W1, TRIO, UBXN4, SEMA4C, PLEKHG3, IL22, SBK1, CA1, ATP6V0C, FBXO10, RAPGEF1, ROR1, SPATA6L, RPS12, RTL1, FOS, RHOT2, TNPO1, TOX2, C4orf33, TTLL10, CPSF6, SOX30, CAPN11, ADRA2B, DEGS2, KCNH2, FBXO17, ARFIP1, TMEM182, IFITM1, HLA-DOB, TIMM8A, NLGN1, KISS1, PHB2, DEFB135, CLDN4, GOLT1A, RAB2A, CPSF7, TNFRSF9, ATF3, SALL1, TPR, RPS6KA3, KCNV2, ATP11C, ZFAND4, SP3, SFT2D1, HSPE1, IL5, TMT1A, DPYSL5, PTGIS, EIF3J, PFKP, GCGR, CCR4, TRPM5, KTN1, CCDC138, RASSF6, ABTB2, TTC28, GRWD1, HIF1A, ABHD3, TNS1, MS4A4A, CRHR1, HSPA1A, LIMD2, SLC5A10, CBX6, MEF2A, KATNAL1, EGR1, SGSH, RALGPS1, SPAG7, ASB15, SP110, OGFOD1, KLK1, RPF2
Column: 42003_2025_8086_MOESM11_ESM.xlsx-thanato_genes_final-DIABLO

Genes (18): TRPM5, TNFRSF9, FOSB, SKAP2, IFNAR2, ATF3, DDIT3, SLC14A2, TTLL10, IL17C, GADD45A, SOCS3, LEP, EGR1, IL1B, SLC26A4, RGL1, KLF15
Column: 42003_2025_8086_MOESM12_ESM.xlsx-list_thantogenes_inxeno-ABCA12

Paper: PMC12015265
